Paper: PMC8281276
Gene lists read by software from the paper's tables and supplementary files (Rummagene). Names were converted to human gene symbols, whatever the organism studied; row order is not kept.

Column: Data_Sheet_1.docx-0-Gene_symbol
Caption: the genes selected as brown-like adipocyte markers, regulators and immune molecules are provided in **Supplementary Tables 1**  Click here for additional data file
Genes (13): ATP1B3, BTC, CCN2, FOSB, GADD45A, ITGA8, MT-CO1, MT-CO3, SMG1, TLR5, TNFAIP3, TNFRSF21, VEGFA

Column: Data_Sheet_1.docx-1-Gene_symbol
Caption: the genes selected as brown-like adipocyte markers, regulators and immune molecules are provided in **Supplementary Tables 1**  Click here for additional data file
Genes (21): ACADL, ACADM, ATP1B3, BTC, CCN2, CPT2, FABP1, FABP3, GADD45A, ITGA8, MT-CO1, MT-CO3, PLIN1, SCD, SMG1, TLR5, TNFAIP3, TNFRSF21, UCP1, UCP2, VEGFA

Column: fcell-09-674939.nxml--Gene_symbol
Caption: metabolism regulators found in human brown adipocytes were identified in lampreys, as shown in **Table 1**  Identification of the molecule relative to thermogenesis and lipid metabolism in lampreySCD1FADS2ACBPFABP1FABP3LPLACSLFATP1CPT1CPT2ACADLACADMUCP1UCP2PGC-1αATF2CREBATGLPLINSLC25A20
Genes (16): ACADL, ACADM, ATF2, CPT2, CREB1, FABP1, FABP3, FADS2, LPL, PLIN1, PNPLA2, SCD, SLC25A20, SLC27A1, UCP1, UCP2
